Paper: PMC10825548 (part 3 of 3)
Source: Rummagene, which extracts columns of genes from supplementary tables. Genes are given as human symbols even where the study used another organism, and not in the table's order.

Column: mmc29.xlsx-Sheet1-blue
Genes (268): ABCA8, ABCC9, ACTG2, ADAM12, ADAM19, ADAMTS1, ADAMTS12, ADAMTS4, ADAMTS6, ADGRA2, ADGRD2, ADGRE3, ADGRG3, ADRA1B, AKAP12, ALPK2, AMZ1, ANK2, ANTXR2, ANXA2R, AOC3, AOX1, AQP9, ARHGAP29, ARHGEF40, ASAP2, AXL, BICC1, BMP8A, C11orf96, C19orf73, C1QTNF6, C5AR1, CABCOCO1, CADM3, CALD1, CAMK1G, CATSPER3, CBR3, CCDC89, CCL11, CCN1, CCN2, CD163, CD209, CD300E, CDH2, CDH4, CDK14, CEMIP2, CFAP144, CHRDL1, CHRDL2, CNN1, COL12A1, COL14A1, COL22A1, COL24A1, COL3A1, COL4A1, COL4A2, COL5A1, COL5A2, COL5A3, COL6A3, CORO2B, CR1, CRISPLD2, CSMD2, CXCL12, CXCL5, DACT1, DBI, DCLK3, DENND2A, DLC1, DYSF, EBF2, EDNRA, EFEMP1, ETFB, EXOC3L4, F13A1, FAP, FBN1, FCAR, FCGR2A, FCGR3B, FCN1, FERMT2, FGF14, FGF5, FGF7, FHL5, FHOD3, FIGN, FILIP1L, FLT4, FN1, FPR1, FPR2, FSTL1, G0S2, GABRB2, GDNF, GJC1, GPC4, GPC6, GPR176, GREM1, GRIA3, GSDMB, GSTM5, HAS1, HAS2, HAUS7, HDHD3, HECW1, HMGN3, HRH2, HTR1B, IGDCC4, IGF1, IL10, IL6, IL7R, INPP1, INSYN2B, ITGB1, ITGB3, ITIH3, IZUMO4, JAKMIP2, KANK4, KIAA1549L, KLHL4, LAMA1, LAMA2, LAMA4, LAMB1, LCN1, LIF, LIN7B, LOXL2, LOXL4, LRRN4, LTBP2, LY6H, LYVE1, MAMDC2, MAP1A, MATN3, MCEMP1, MEDAG, MFAP5, MGAM, MKRN2OS, MMP16, MMP2, MMP8, MMP9, MMRN1, MRC1, MSC, MSRB3, MXRA5, MYADM, MYL5, NDNF, NDUFA13, NHSL2, NID2, NLGN1, NLRP3, NMU, NOL4L, NOTUM, NOX1, NOXA1, NR4A3, NRK, NTNG1, NUAK1, NUDT8, OLR1, OPN3, OSM, PALM2AKAP2, PAPPA, PCDH10, PCDHA10, PCDHGA12, PCDHGA3, PCDHGC3, PCSK1, PDE3A, PDE4B, PDGFB, PDGFRB, PET100, PGM2L1, PHLDB1, PI15, PI16, PLPPR3, PLPPR4, PRDM8, PROK2, PRRG3, PTGER2, PTGIS, PTX3, PXDN, RASGRF1, RASSF8, RDH8, RELN, RGS16, RNF182, ROS1, RPS6KA6, RXFP3, SACS, SAMD4A, SCARA5, SCG2, SCN3A, SCO2, SCUBE2, SELE, SGCD, SGCE, SHISA6, SLC2A3, SLC39A14, SOX5, SPOCK1, SPON1, SPRY4, STAC2, STARD13, STAT4, SUSD5, SYCE3, TGFB2, TGM2, THBS2, TIMP3, TLR4, TMEM200A, TMEM200C, TMEM238, TNFAIP6, TNN, TPM1, TPRN, TSHZ3, TSPAN2, UQCRHL, VCAN, VEPH1, VGLL3, VTN, ZFHX4, ZNF281, ZNF385D, ZNF469, ZNF699

Column: mmc29.xlsx-Sheet1-black
Genes (76): ACSBG1, ANKRD35, ANXA9, ASPG, ATG9B, ATP10B, ATP6V1C2, AZGP1, BICDL2, BNIPL, BSPRY, C15orf62, CADM4, CALML3, CALML5, CAMSAP3, CAPNS2, CD164L2, CIMAP2, CKMT1A, CKMT1B, CLIC3, CNFN, CRB3, CSTA, CYSRT1, DEFB1, DEGS2, EPS8L1, EVPLL, FBXL16, FOXN1, FXYD3, GDPD3, GLTP, HES5, HEY1, IZUMO1, KAZALD1, KCNJ18, KCNK7, KRT76, KRT9, LY6D, LYPD2, MAB21L4, MGAT5B, MUC15, MYO1H, NCCRP1, NECTIN4, ODF4, OTOP3, PDZK1IP1, PLA2G3, PLA2G4B, POU2F3, PRSS27, RAB25, RAB44, RASAL1, RHBG, RHCG, RHOV, RNF208, RNF224, S100A8, S100A9, SLC13A4, SLC26A9, SMIM5, TEX101, THEM5, TM7SF2, TMEM125, TTYH1

Column: mmc29.xlsx-Sheet1-brown
Genes (179): ABCA13, ABO, ADH1C, ADH7, AGR2, AGR3, ALDH3A1, ALOX12, ALOX15, AQP5, ARSF, ARSH, ATP13A4, ATP13A5, B3GNT6, BCAS1, BCL2L15, BCO1, C8orf74, C9orf152, CAPN14, CCDC190, CCDC60, CDH26, CEACAM1, CEACAM5, CEACAM6, CEACAM7, CGN, CHL1, CHP2, CHST4, CHST9, CLCA4, CLDN4, CLDN7, CLDN8, CRISP3, CRYM, CXCL17, CYP2C18, CYP2C19, CYP2C9, CYP2E1, CYP2F1, CYP3A5, CYP4B1, CYP4F12, CYP4F3, DAPL1, DBNDD1, DKK4, DOC2B, DUOX2, DUOXA2, EDAR, ELF3, ELF5, EPB41L1, EPHX3, ERN2, ESPN, FA2H, FAM3D, FOXA1, FOXE1, FOXP2, FUT2, FUT3, FUT6, GCNT3, GDA, GGT6, GPRC5D, GRAMD1C, GSTA1, GSTA2, GSTA3, GSTA4, GUCY2C, HAP1, HOXB1, HPGD, HS3ST6, HTR3A, IGFBP2, IL20RA, ILDR1, IYD, KLHDC7A, KLRG2, KRT24, KRT40, LCN2, LDLRAD1, LGI3, LIM2, LIPH, LNX1, LRATD1, LRRC26, LRRC4, MANSC1, MS4A8, MSMB, MUC1, MUC16, MUC20, MUC22, MUC4, MYH14, NDRG4, NEBL, NHERF1, NOS1AP, P2RY1, PADI1, PAX9, PCARE, PCP4L1, PGCKA1, PITX1, PLEKHG6, PLIN5, POLR2J3, PPFIBP2, PRODH, PRR15L, PSCA, RAPGEFL1, RBBP8NL, RDH10, RGMA, RNF183, SACK1E, SAMD12, SCNN1A, SCNN1B, SCNN1G, SERPINB11, SERPINB12, SERPINB13, SFTA2, SLC13A2, SLC16A9, SLC44A4, SLC4A11, SLC6A4, SLC9A3, SLC9A4, SOWAHB, SOX2, SOX21, SPACA4, SPAG17, SPRR3, SPTSSB, ST6GALNAC1, STX19, SYTL5, TBX6, TEDDM1, TEX35, TGM7, TJP3, TMC5, TMPRSS11A, TMPRSS11E, TMPRSS2, TMPRSS4, TPRG1, TRIM31, TTC9, VNN1, VSIG2, WNT2B, XK, ZBTB7C, ZG16B

Column: mmc29.xlsx-Sheet1-green
Genes (138): ABCC12, ACTC1, ACTN2, ADH1B, ADIPOQ, AGBL1, AKAP6, ALPK3, ANGPTL1, ANKRD1, ANO5, ARHGAP36, ARHGDIG, ASB5, ATP1A2, B3GALT2, BEST3, C10orf71, C6, CABP4, CACNB1, CAMK2A, CAMK2B, CAP2, CASQ2, CAVIN4, CBLN1, CCDC141, CDH15, CECR2, CHRNA1, CHRND, CHRNG, CILP, CMA1, CMYA5, CTNNA3, DDIT4L, DDN, DIO3, ETNPPL, FHL1, FLNC, GADD45G, GADL1, GPR88, GRIN2A, HPCAL4, HPN, HRC, HS3ST5, HSPB7, HTR3E, IGSF11, IMPG2, IP6K3, ITGA7, JPH2, KCNA7, KCNC1, KISS1, KLHL30, KLHL33, KLHL41, LBP, LMOD3, LMX1A, LONRF2, LRRC39, MAPT, MEF2C, MT1A, MUSK, MYBPC2, MYBPH, MYF5, MYH1, MYH3, MYH6, MYO18B, MYOCD, MYOM1, MYOM2, MYOM3, MYOT, MYOZ2, MYPN, NCAM1, NEB, NEXN, PADI2, PDK4, PDLIM3, PENK, PLAAT3, PLAAT5, PLIN1, PLN, POPDC1, PPP1R27, PRKAG3, PRUNE2, RBFOX1, RBM24, SCGB1D2, SCN2B, SCN4A, SCN5A, SCN7A, SCRG1, SERPINA5, SEZ6L, SGCA, SLC30A2, SLC38A11, SLC8A3, SORBS1, SORCS1, SPTB, STAB2, STAC, STAC3, SYNC, SYNPO2, SYNPO2L, SYPL2, THBS4, TMEM178B, TMEM233, TMOD1, TRARG1, TRIM55, TRIM63, TTN, TXLNB, UNC45B, XIRP1, ZBTB16

Column: mmc29.xlsx-Sheet1-grey
Genes (770): ABCG5, ABCG8, ACOT12, ACSM2B, ACTL8, ADAM23, ADAMTSL3, ADARB2, ADCY10, ADGB, ADGRV1, ADH1A, AGXT, AIPL1, AIRE, ALDH1L1, ALDH8A1, ALDOB, ALKAL1, ALLC, ALX1, ALX3, AMBP, AMDHD1, AMER2, AMER3, ANKDD1B, ANKRD62, ANKRD66, ANKUB1, ANP32D, APOA1, APOA2, APOBEC1, APOBEC4, AQP2, AQP4, AQP8, ARGFX, ARHGEF38, ARMC3, ASCL1, ASMT, ATOH1, ATOH7, AXDND1, BAMBI, BCAN, BCL2L10, BEST2, BHMT, BNIP5, BRSK2, BTBD16, BTC, C10orf105, C10orf120, C10orf90, C11orf16, C11orf86, C12orf56, C14orf39, C16orf96, C19orf18, C19orf81, C1QTNF12, C1QTNF4, C1orf146, C1orf167, C1orf87, C1orf94, C22orf15, C2CD4A, C3orf22, C4orf17, C6orf118, C6orf58, CA10, CA4, CA7, CABP7, CACNG2, CALHM1, CALY, CAMKV, CAPN13, CAPN8, CARTPT, CASR, CATSPER4, CATSPERD, CBLN2, CCDC166, CCDC33, CCER1, CCKBR, CCL15, CCL3L3, CCNI2, CDC20B, CDH12, CDH7, CDHR4, CDKL4, CEACAM16, CELA1, CELF3, CELF4, CEND1, CFAP100, CFAP107, CFAP141, CFAP221, CFAP46, CFAP47, CFAP52, CFAP53, CFAP65, CFAP77, CFAP90, CFAP92, CFAP95, CFAP99, CGA, CHCT1, CHGA, CHODL, CHRM1, CHRM2, CHRM5, CHRNA2, CHRNB2, CIDEC, CIMIP1, CIMIP2A, CLC, CLCNKA, CLDN10, CLDN18, CLDN20, CLEC2L, CNDP1, CNGB3, CNMD, CNPY1, CNTN2, COL20A1, COL21A1, COL26A1, COL9A1, COLEC10, COX8C, COXFA4L2, CPLX2, CPNE4, CPNE6, CPNE9, CPSF4L, CRABP1, CRIPTO, CRX, CRYGC, CRYGD, CSF3, CSN3, CST11, CST5, CSTL1, CTSE, CTXN1, CXCL2, CXCL3, CYP1A2, CYP2A13, CYP2A6, CYP2A7, CYP2W1, CYP4A11, CYP4A22, CYP4F2, CYP4F8, DAO, DBX1, DBX2, DCC, DCD, DCDC1, DDX4, DEFA4, DEFA5, DEFA6, DEFB118, DEFB124, DEFB126, DHRS2, DIO1, DIPK1C, DIRAS2, DISP3, DKKL1, DLGAP1, DMRT2, DMRTC2, DNAAF6, DNAH12, DNAH6, DNAH9, DNAI1, DNAI2, DNAJC5G, DNMT3L, DOCK3, DPEP3, DPP10, DPPA4, DPYS, DRC7, DRD4, DRGX, DYDC1, ECT2L, EFCAB8, EFHC2, EIF4E1B, ELAVL3, EMX1, ENHO, ENTPD8, EPHB1, EPPIN, EPS8L3, ERAS, ERC2, ERICH3, ERICH5, EVX1, F11, F2, FABP2, FABP6, FABP7, FAM153A, FAM216B, FAM221B, FAM81B, FAM90A1, FAM9C, FATE1, FBLL1, FCGBP, FDCSP, FEZF2, FFAR1, FFAR3, FGF19, FGF20, FGF3, FGFBP2, FIBCD1, FMR1NB, FNDC8, FOLH1, FOXI3, FOXR1, FOXR2, FRMD1, FSIP2, FSTL5, FUT9, FYB2, GABRA1, GABRA5, GABRG3, GABRQ, GABRR1, GALP, GAS2, GDAP1L1, GFAP, GFY, GH2, GHRH, GHSR, GIPC2, GJB1, GLRA3, GLYATL1, GLYATL2, GMNC, GNAT1, GNG4, GNG8, GOLGA6L22, GOLT1A, GP2, GPAT2, GPM6A, GPR151, GRIA2, GRIA4, GRIK4, GRIK5, GRIN2B, GRK7, GRM1, GRM4, GSG1L, GSTM1, GSX2, H1-2, H1-7, H2AC25, H2AP, H2BC18, H2BW1, H4C2, HABP2, HAO1, HAVCR1, HBA2, HBB, HCAR1, HCN4, HEPACAM, HEPACAM2, HGD, HHLA2, HMX1, HNF1A, HNF4G, HOATZ, HOXA5, HOXB13, HOXB3, HOXB4, HOXB8, HRG, HRK, HS6ST3, HSD17B13, HYDIN, IGFBPL1, IGFL4, IGSF5, INSC, INSL6, INSYN1, IRX5, ITGAD, ITIH2, ITIH6, ITLN1, ITLN2, IZUMO2, JPH4, KCNC2, KCNH1, KCNH4, KCNH5, KCNH6, KCNJ16, KCNJ9, KCNQ2, KIAA2012, KIR3DL3, KLHDC7B, KLHDC8A, KLK15, KNG1, KRT20, KRT28, KRT32, KRT38, KRT71, KRT72, KRT74, KRT81, KRT85, KRTAP1-5, KRTAP17-1, KRTAP5-1, KRTAP5-10, KRTAP5-7, KRTAP5-9, LCT, LDHC, LEFTY1, LENEP, LEP, LGALS14, LHX2, LHX3, LHX9, LIN28A, LIX1, LKAAEAR1, LMAN1L, LMO3, LPO, LRFN1, LRIT3, LRP1B, LRP2, LRRC31, LRRC3C, LRRC71, LRRC72, LRRC9, LRRTM4, LTC4S, LUZP2, LY6G6D, LY6G6F, LYG2, LYPD4, LYPD6B, MAEL, MAGEC3, MAOB, MAP3K15, MAP3K19, MATN4, MC4R, MCHR2, MEIG1, MEIOSIN, MLC1, MLXIPL, MOBP, MOGAT3, MORC1, MORN5, MOXD1, MPP4, MPPED1, MPPED2, MS4A12, MSGN1, MSH4, MSI1, MSTN, MTNR1A, MTTP, MUC13, MUC17, MUC3A, MUC5AC, MUC6, MUC7, MUCL3, MYH15, MYL7, MYT1, NALF2, NANOG, NDST3, NDST4, NEBL, NECAB2, NEUROD2, NEUROG1, NKAIN2, NKX6-3, NLRP9, NMUR2, NOL4, NPC1L1, NPHS2, NPIPB15, NPIPB9, NPR3, NPS, NPTX1, NR5A1, NRCAM, NRXN1, NTF3, NTN3, NTSR1, NTSR2, NUTM1, NWD1, NXF3, NXPH1, NXPH4, OBP2B, OCM, ODAM, OLFM4, OLIG1, ONECUT3, OPRK1, OR10AD1, OR13A1, OR1N1, OR2B6, OR5M11, OR7A5, OR7C1, OR7D4, OTOG, OTOR, OTX2, OXT, P2RX2, P2RX3, PABPN1L, PACRG, PADI6, PAGE2B, PAH, PAK5, PAX1, PAX2, PCDH11X, PCDH8, PCDHA1, PCDHB1, PCK1, PCP4, PCSK2, PDE6A, PDIA2, PDZD4, PDZK1, PHYHD1, PHYHIP, PINLYP, PIP, PIWIL2, PLA2G1B, PLAAT2, PLCH1, PLEKHD1, PLG, PLSCR2, PNLDC1, PNMA6A, POU2AF2, POU3F2, POU3F3, POU3F4, POU4F1, PPEF2, PPP1R1B, PRAC2, PRAMEF18, PRAMEF5, PRAP1, PRB2, PRB3, PRH1, PRH2, PRL, PRODH2, PROKR1, PROP1, PRR15, PRR18, PRR20E, PRR4, PRSS50, PRSS57, PRTN3, PSG4, PTCHD1, PTF1A, PTGS2, PTPRQ, PTPRT, PTX4, PYDC1, QRFPR, RANBP3L, RASEF, RAX, RBMY1A1, REDIC1, RFPL1, RGS8, RGS9BP, RIIAD1, RLN1, RLN2, RNF17, RNF186, RNF212, ROPN1B, RPL10L, RPL39L, RPRML, RSPH1, RSPH10B, RSPH6A, RSPO4, RTL1, RTP1, RXFP2, RXFP4, S100A5, SAG, SAXO1, SAXO5, SBSPON, SCGB2A2, SCGB3A2, SCGN, SCIN, SCN10A, SCN9A, SCTR, SEC14L3, SEMA3B, SERPINC1, SEZ6, SH2D6, SHISA9, SHISAL2B, SIGLEC11, SIX3, SLC12A1, SLC17A8, SLC18A3, SLC1A2, SLC22A10, SLC22A11, SLC22A7, SLC22A9, SLC25A47, SLC25A48, SLC26A7, SLC30A3, SLC35D3, SLC35G1, SLC35G3, SLC4A1, SLC4A10, SLC4A8, SLC5A11, SLC5A2, SLC5A8, SLC6A15, SLC6A20, SLC7A3, SLC8A2, SLCO4C1, SLFN13, SLIT1, SLITRK1, SMCO3, SMCP, SMKR1, SNAP91, SNTG2, SORCS3, SOST, SOSTDC1, SOX8, SP7, SPAG6, SPANXC, SPDEF, SPEF1, SPINK2, SPMAP1, SRRM3, SSTR5, STAR, STATH, STMND1, STOML3, STXBP5L, SULT1A2, SULT2A1, SVOPL, SYCE1, SYCP1, SYCP3, SYNGR4, SYT9, TAAR1, TACR3, TAFA4, TAGLN3, TAS1R1, TAT, TBATA, TBC1D3L, TBPL2, TBX4, TCF15, TCF24, TDRD9, TEKT1, TEKT2, TEKT4, TEKT5, TFF3, TFPI2, TG, TGFBR3L, TLL2, TLX1, TM4SF5, TMEM151B, TMEM179, TMEM191B, TMEM212, TMEM213, TMEM235, TMEM247, TNNI3K, TOX3, TPRX1, TPTE2, TRH, TRHDE, TRIM48, TRIM49, TRIM49B, TRIM50, TRPC7, TRPV5, TSGA10IP, TSPAN19, TSPAN8, TSPEAR, TSPY3, TTC29, TTLL6, TUBB2B, TUBB8, UBE2U, UCN3, UCP1, ULBP1, UROC1, USH1C, USP17L3, USP44, VCX3A, VHLL, VPS37D, VSTM1, VSX2, VTCN1, VWA3A, VWC2, WDR38, WDR72, WDR87, WIF1, WNT16, WNT8B, WSCD2, XKR3, XKR5, XKR7, ZBTB8B, ZDHHC19, ZIC3, ZIC5, ZMAT4, ZNF648, ZNF667, ZNF682, ZNF716, ZNF90, ZPBP, ZSCAN10

Column: mmc29.xlsx-Sheet1-red
Genes (99): ACSL6, ADAM28, AICDA, ARMH1, BANK1, BCL2, BCL2L14, BEND4, BEND5, BFSP2, BLK, CCL25, CD19, CD22, CFAP91, CLEC4C, CNKSR2, CP, CR1L, CR2, CRB2, CRYBA4, CXorf65, CYP27A1, CYP4X1, DBH, DSCAML1, ENPP3, ENPP6, FAM163B, FAM184A, FCAMR, FCER2, FCRL1, FCRL4, FFAR4, FMO3, FXYD2, FXYD6, GABRP, HAMP, HTRA4, IDO2, IGLL1, IL17REL, INSM1, IRAG2, JAML, KCNA2, KCNJ10, KIF25, KLKB1, KLRC2, KLRK1, LGALS2, MEI1, MGAT3, MS4A1, MYCN, OXER1, PARM1, PDE6B, PKD2L1, PKDCC, PLA2G2D, PLAAT4, PLEKHG7, PSMA8, RIC3, RORB, RUFY4, SCG3, SKAP1, SLAIN1, SLC18A1, SMPDL3B, SPIB, SPIC, SSTR2, SVIP, TCIM, TDRD10, TESC, TLR10, TMEM150C, TMPRSS3, TMT1A, TNFRSF13B, TSHR, TSPAN32, TTC16, UBD, UPB1, VPREB3, WNT1, XKR4, ZMAT1, ZNF280B, ZNF683

Column: mmc29.xlsx-Sheet1-turquoise
Genes (563): AADAC, ABCA3, ABCC5, ABCC6, ACBD7, ACSS1, ACTBL2, ACTN1, ADAMTS15, ADCY5, ADH6, ADM2, ADRA2B, AFAP1L1, AFF2, AJAP1, AK7, AK8, AKR1B10, AKR1C1, AKR1C2, AKR1C3, AKR1C4, ALDH1A1, ALDH5A1, ALG1L2, ALKAL2, AMIGO2, AMN, ANGPTL4, ANKRD34B, ANXA3, AP3B2, APBB2, APCDD1L, APLN, AREG, ARFGEF3, ARHGEF26, ARHGEF33, ARK2C, ARNT2, ASCL4, ASRGL1, ASTN2, ATP4A, ATP6V0E2, B3GALT5, BCAR3, BCL11A, BEX2, BICDL1, BMP2, BMP3, BMP7, BRME1, BTNL9, C19orf67, C1orf115, C3orf70, C5, C6orf52, CA11, CACNA1B, CACNB4, CAPN9, CARMIL3, CAV1, CBY3, CCBE1, CCDC160, CCDC177, CCDC185, CCL26, CCNO, CCR3, CCSER1, CDH13, CDK6, CDKN2C, CENPV, CFAP276, CGB8, CHCHD10, CHDH, CHST11, CLDN3, CLGN, CLIC6, CLMP, CLUL1, CNIH2, CNNM1, CNTNAP3, COCH, COL17A1, COL4A6, COLGALT2, CPEB1, CPLX1, CPNE7, CSF2, CSH2, CSMD1, CSPG4, CSPG5, CTNNAL1, CXCL8, CXCR1, CXXC4, CYB5A, CYP26A1, CYP26B1, CYP26C1, CYP27B1, CYP4Z1, DBP, DCBLD1, DCBLD2, DDC, DDX25, DGKB, DHRS3, DIPK2A, DISP2, DKK1, DKK3, DLEC1, DLX5, DLX6, DMRT1, DMRT3, DMRTA2, DNAH5, DNAI7, DNAJB13, DNER, DRC5, DSCAM, DSE, DUSP15, DUSP6, DYDC2, E2F2, EFNB2, EGFR, EIF4EBP3, ELAPOR1, ELAVL2, ELFN2, ELOA2, EMID1, EPHA10, EPHA6, EPHA7, EPHB6, EPHX1, EPHX2, EREG, ERRFI1, ETS1, EVA1A, EVA1C, EYA2, F3, FAAH2, FADS2, FADS3, FAM117B, FAM184B, FAM221A, FAM222A, FAM3B, FAM81A, FAXC, FBN3, FBXO15, FEZ1, FEZF1, FGF12, FGFBP3, FKBP6, FLRT2, FLRT3, FN3K, FOXC2, FOXD3, FOXJ1, FOXN4, FOXO6, FRAT2, FRMD5, FSCN2, FST, FSTL3, FSTL4, FZD9, GAD2, GAL3ST2, GALNT12, GALR2, GALR3, GAS6, GATM, GBX1, GCHFR, GCK, GCNT2, GFRA3, GKAP1, GLB1L2, GLS2, GPC3, GPLD1, GPR143, GPR160, GPR39, GPR62, GPX2, GRID2IP, GRIN2C, GRM7, GSDME, GSTM2, GSTM3, GSTM4, HDAC9, HEPHL1, HLF, HMGA2, HMSD, HMX2, HPDL, HS3ST4, HTR1D, HTR7, HUNK, ICA1, IFNA1, IFNK, IGSF9, IL11, IL17RB, IL1A, IL1B, IL20, IL24, INA, INHBA, INPP4B, IQCN, IRS1, IRS4, IRX6, ISM2, ITGA3, ITGA5, ITGA6, ITGB6, JAKMIP3, KASH5, KATNAL2, KCNB2, KCNE2, KCNE3, KCNG3, KCNH8, KCNMB3, KCTD19, KEL, KHK, KIAA0319, KIRREL1, KLB, KLF15, KLHDC9, KLHL23, KLHL35, KRT15, KRT19, KSR2, L1CAM, L3MBTL4, LAMA3, LAMB3, LAMC2, LHFPL1, LHFPL7, LHX1, LIPG, LMO4, LRRC8C, LTBP1, LTK, M1AP, MAGIX, MAJIN, MAP1LC3A, MAP2K6, MAP3K20, MAP7D2, MAPK10, MCF2L, MCIDAS, MCRIP2, MDK, MESP1, METTL27, MFSD6L, MICAL2, MMP1, MMP10, MMP3, MOB3B, MORN3, MRAP2, MROH2A, MT2A, MYB, MYEF2, MYLIP, MYO1A, MYO3A, MYO5C, MYO7B, MYRF, NAALADL2, NAV3, NCAN, NEFH, NEXMIF, NGF, NKX2-3, NKX2-4, NMNAT3, NOBOX, NOS2, NPAS1, NPHS1, NPL, NPM2, NPPC, NPW, NRG1, NRTN, NRXN3, NSUN7, NT5E, NT5M, NTRK2, NTS, NUP210, NUPR1, OCA2, OGDHL, OLFM1, OSGIN1, OTP, OTX1, OXGR1, PANX1, PARD6A, PBX1, PCDHGC5, PCLO, PDCL2, PDE4C, PDGFC, PDPN, PIR, PLAAT1, PLAC8, PLAU, PLEK2, PLEKHG4, PLPPR5, PMEPA1, PNMA3, PNMA8B, PODXL2, POMC, POU2AF3, PPM1H, PPP1R14D, PPP4R4, PRDM13, PRIMA1, PRKX, PRR36, PRSS21, PRSS23, PSG9, PTHLH, PTN, PXN, PXYLP1, RAB6B, RAD9B, RALGPS1, RANBP17, RASL11A, RASSF9, RBM11, RBP3, RBP7, REN, REPIN1, RFX4, RHBDL3, RHOB, RIBC2, RIMKLA, RIPPLY3, RND2, ROBO2, RP1, RPP25, RPRM, RTTN, SALL3, SAPCD2, SBK1, SCG5, SCGB2A1, SCML2, SCUBE3, SEC14L5, SELENBP1, SELENOV, SEMA3A, SEMA3C, SEMA7A, SERPINE1, SERPINE2, SERPINI1, SERPINI2, SH2D5, SH3GL2, SH3TC2, SHCBP1L, SHH, SHISA8, SHISAL1, SIM2, SLC10A5, SLC16A11, SLC16A14, SLC16A2, SLC16A8, SLC1A1, SLC25A23, SLC26A5, SLC27A2, SLC27A5, SLC38A4, SLC47A1, SLC5A7, SLC60A1, SLC6A16, SLC6A2, SLC9A2, SLITRK6, SMC1B, SNAI2, SNTN, SNX31, SOFU1, SORCS2, SOWAHA, SOX14, SOX30, SP9, SPEF2, SPIRE2, SPMIP6, SRPX, SRSF12, STAG3, STOX1, STRIP2, STXBP6, SUN3, SUSD4, SYCE2, SYCP2, SYNGR1, SYNGR3, SYP, SYT10, SYT16, SYT2, SYT7, TAC3, TAF7L, TBC1D30, TBR1, TCEA3, TCP11, TENM2, TENM3, TEX15, TFAP2B, TGFBI, TGFBR2, THBS1, TIGD3, TINAGL1, TLL1, TLX2, TMEM116, TMEM145, TMEM163, TMEM221, TMEM270, TMSB15A, TNC, TNF, TNFAIP3, TNFRSF13C, TNFRSF18, TRIM2, TRPV4, TRPV6, TSPAN33, TTC23L, TTC6, TTPA, TULP1, UBASH3B, UGT1A3, UGT1A6, UGT1A7, UGT1A8, UGT2A1, UGT2B28, UGT8, UMODL1, UPK1B, USH2A, VEGFC, VWDE, WDR49, WDR93, WNK2, WNK3, WNT7A, YBX2, ZBBX, ZBED2, ZFP42, ZFR2, ZIC2, ZMYND10, ZNF157, ZNF365, ZNF474, ZNF541, ZNF620, ZNF711, ZPBP2, ZPLD1, ZSCAN16, ZYG11A

Column: mmc29.xlsx-Sheet1-yellow
Genes (159): ACTL6B, ADAD2, AIFM3, AJM1, AKR7A3, ALKBH6, AMH, AMT, AMY2B, ANKLE1, ANKRD65, ARHGAP4, ASIC3, ASIC4, B4GALNT4, BRICD5, C8G, C9orf50, CACNA1F, CALML6, CAPS, CCDC146, CCDC154, CCDC180, CCDC73, CCDC74A, CCDC78, CCER2, CEL, CES3, CFAP44, CFAP73, CHADL, CLDND2, CNTD1, COL9A2, COLEC11, CRIP3, CRYBB3, CRYGS, CSAD, CTRC, CYP2D6, DCAF4L1, DCST1, DCST2, DOC2A, DRICH1, ECHDC2, EFCAB12, EPCAM, FAM186A, FAM229A, FBXW12, FGF17, FGF8, FLRT1, FOXH1, FTCD, GARIN5B, GCGR, GIPR, GLOD5, GNRH1, GOLGA6L9, GOLGA8A, GPHA2, GPT, HAPLN2, HGFAC, HIF3A, HSF4, HSPB9, IGFALS, ISYNA1, ITPKA, KRTAP5-8, KRTCAP3, LCN12, LCNL1, LEAP2, LGALS4, LRRC56, LYG1, MAMDC4, MIOX, MROH7, MST1, MT3, MYBPC3, MYH7B, NAPSA, NEIL1, NPIPA3, NPIPB11, NPIPB6, NTN5, ODAD1, ODAD3, OVGP1, PCP2, PCSK4, PJVK, PLGLB1, PNCK, PROCA1, PRR22, PRSS36, PTCH2, QRICH2, RAB26, RBFOX3, REC8, RHBDL1, RHOXF1, RHPN1, RNF207, RNFT2, RSPH14, RSPH4A, SAP25, SAPCD1, SIGIRR, SLC25A41, SLC4A9, SLC52A1, SMIM22, SNORC, SNTG1, SPATA21, SPRN, SRRM5, STPG3, STRC, SULT1A1, SYNE4, SYT17, TERB1, TEX22, TMC4, TMC8, TMEM178A, TMEM190, TRIM17, TRIM73, TRIM74, TSPOAP1, TSTD1, TTC34, TTLL10, USP6, VGF, VWCE, WDR97, WFIKKN1, YJEFN3, ZDHHC11, ZDHHC11B, ZGLP1
